Paper: PMC10312572
Source: Rummagene, which extracts columns of genes from supplementary tables. Genes are given as human symbols even where the study used another organism, and not in the table's order.

Column: media-2.xlsx-KDM3A_IP-PROTID
Caption: of splicing in ESCs (72). While PRMT5 was strongly enriched in the KDM3A interactome (**Supplementary Table 1**)
Genes (157): ACIN1, ACTL6A, ATRX, BANF1, BCAS2, BUB3, CBX1, CBX3, CBX5, CDC5L, CDC73, CHD4, COIL, CSNK2A1, CTBP2, CTR9, CWC15, CWC27, DDB1, DDX21, DDX5, DHX15, DKC1, DNMT3A, DNMT3L, DYNLL2, EED, EFTUD2, EIF3B, EIF4A3, ESRRB, EZH2, FIP1L1, FNBP4, H1-1, H2AC16, H2AC4, H2AX, H2AZ1, H2BC14, H3-5, H3C1, H3C2, H4C1, HDAC1, HDAC2, HDAC6, HDGF, HDGFL2, HELLS, HNRNPA3, HNRNPM, HSPH1, IGF2BP1, IK, ISY1, KAT7, LYAR, MACROH2A1, MDN1, MORC3, MRTO4, MSH2, MSH6, MTREX, MYBBP1A, NHP2, NOLC1, NOP56, NOP58, NPM1, NPM3, NUCLEOLIN, NUMA1, NUP37, PABPN1, PAF1, PARP1, PCBP1, PCBP2, PCNA, PCNP, PHF5A, PLRG1, POLR2A, POLR2C, POLR2D, PPIE, PPIH, PPP2CB, PRPF19, PRPF4, PRPF40A, PRPF6, PRPF8, PSIP1, PSPC1, PTGES3, RBM25, RBPJ, RCC1, RIF1, RRP9, SAP30BP, SART1, SF3A1, SF3A2, SF3A3, SF3B1, SF3B2, SF3B4, SF3B5, SF3B6, SKIC8, SMARCA5, SMARCC1, SMNDC1, SMU1, SNRNP200, SNRNP40, SNRPD2, SNRPE, SNRPG, SRRM1, SRRM2, SRSF1, SRSF4, SRSF5, SRSF6, SRSF9, SSB, SSRP1, STRAP, SUGP1, SUZ12, TARDBP, TCOF1, THOC3, THOC6, TOP2A, TOP2B, TPT1, TPX2, TRA2A, TRA2B, TRIP12, TUBB, TXNL1, UBTF, UHRF1, USP39, VRK1, WDR18, WDR5, WDR82, XPO1, YBX3

Column: media-2.xlsx-KDM3B_IP-PROTID
Caption: of splicing in ESCs (72). While PRMT5 was strongly enriched in the KDM3A interactome (**Supplementary Table 1**)
Genes (155): ACIN1, ACTL6A, BANF1, BCAS2, CAND1, CBX1, CBX3, CBX5, CDC5L, CDC73, CDK1, CDK11B, CHD4, COIL, COPE, CPSF2, CSNK1A1, CSNK2A1, CSTF2, CSTF3, CTR9, CWC27, DDB1, DDX18, DDX21, DDX39B, DDX5, DDX50, DEK, DHX15, DKC1, DNAJC8, DNMT3A, DNMT3B, DNMT3L, DYNLL2, EED, EFTUD2, EIF4A3, FIP1L1, GRWD1, H1-5, H2AX, H2AZ1, H2BC14, H3-5, H3C1, H3C2, HDAC1, HDAC2, HDAC6, HDGFL2, HELLS, HNRNPA3, IGF2BP1, IK, LYAR, MACROH2A1, MDN1, MKI67, MORC3, MSH2, MSH6, MYBBP1A, NOLC1, NOP2, NOP56, NOP58, NPM1, NUCLEOLIN, NUMA1, NUP37, PABPC1, PABPN1, PAF1, PCBP1, PCBP2, PCNP, PDIA3, PHF5A, PLRG1, PNN, POLR2A, POLR2B, POLR2E, PPIE, PPIH, PPIL1, PRPF19, PRPF6, PRPF8, PSIP1, PSPC1, RAE1, RANBP1, RBM17, RBPJ, RCC1, RFC4, RIF1, SAFB, SAP30BP, SART1, SF3A1, SF3A2, SF3B4, SF3B5, SKIC8, SMARCA5, SMARCC1, SMARCE1, SMNDC1, SMU1, SNRNP200, SNRNP40, SNRPA1, SNRPE, SNRPG, SNW1, SRP19, SRRM1, SRRM2, SRRT, SRSF1, SRSF4, SRSF5, SRSF6, SRSF9, SSB, SSRP1, STRAP, SUZ12, TARDBP, TCOF1, THOC3, THOC6, TOP2A, TOP2B, TPT1, TPX2, TRA2A, TRA2B, TRIP12, TUBB, TXNL1, UBTF, UHRF1, USP39, VRK1, WDR18, WDR5, WDR82, XPO1, YBX1, YBX3
